Paper: PMC7497168
Gene lists read by software from the paper's tables and supplementary files (Rummagene). Names were converted to human gene symbols, whatever the organism studied; row order is not kept.

Column: FSB2-34-10640-s004.xlsx-Supplemental_Table_1_SNPs_MAF_0-Gene
Caption: mined the Ensembl database containing the dbSNP archive and 1000 genomes data (Supporting Table **S3**)  Table S3  Click here for additional data file
Genes (17): CYP4F8 LTA4H CYP1A2 CYP2C9 CYP2C18 CYP2S1 CYP2E1 MT-CO2 CYP4F3 CYP1A1 LTB4R ALOX5AP CYP2J2 CYP2C19 CYP4F12 CYP2C8 CYP4F2
